Paper: PMC8492876
Source: Rummagene, which extracts columns of genes from supplementary tables. Genes are given as human symbols even where the study used another organism, and not in the table's order.

Column: 41598_2021_Article_98970.nxml--Gene
Caption: The sequences of primers and probes used for quantitative PCR are shown in Table **1**  Gene and primer/probe informationaP2Reversec/ebp-βppar-γadiponectinGUSBHTR2AHTR2BHTR2CSLC6A4sgk1
Genes (7): HTR2C, FABP4, GUSB, HTR2A, HTR2B, SLC6A4, ADIPOQ
